Gene lists read by software from the paper's tables and supplementary files (Rummagene). Names were converted to human gene symbols, whatever the organism studied; row order is not kept.

Genes (45): AGR2, ALDOB, ANPEP, APOA1, APOA4, AQP8, ATOH1, CA1, CA2, CDH1, CDX2, CHGA, CLCA1, CPE, DCLK1, DLL1, ELF3, FABP1, FABP2, GCG, HNF4A, IAPP, ITLN1, KLF5, KLK1, KRT20, LGALS2, LYZ, MAOA, MUC2, NUPR1, PLA2G2A, PLA2G7, PPP1R14D, PROX1, PRR15L, PTGS1, PYY, REG4, SI, SPDEF, SPINK4, TFF3, VIL1, ZG16
Column: 41588_2024_1654_MOESM3_ESM.xlsx-Supplementary_Table_3-Unnamed_1

Paper: PMC10937375
